Paper: PMC12834007
Gene lists read by software from the paper's tables and supplementary files (Rummagene). Names were converted to human gene symbols, whatever the organism studied; row order is not kept.

Column: FEB2-600-140.nxml-Table_1-Functional_group
Genes (21): FGF14 FGF16 FGF20 FGF21 FGF13 FGF1 FGF4 FGF7 FGF17 FGF12 FGF22 FGF10 FGF8 FGF18 FGF23 FGF2 FGF3 FGF5 FGF9 FGF11 FGF6

Column: FEB2-600-140.nxml-Table_1-Subfamily
Genes (6): FGF4 FGF11 FGF8 FGF9 FGF7 FGF1
